Paper: PMC5015102
Gene lists read by software from the paper's tables and supplementary files (Rummagene). Names were converted to human gene symbols, whatever the organism studied; row order is not kept.

Column: srep32643.nxml--Gene_Name
Caption: invasion, intravasation and metastasis were identified including growth factor receptors, oncoproteins, proteases, and chemoattractants (**Table 3**)  Metastatic-niche-associated proteins in mesothelioma exosomesADAM10ADAMTS1ANXA1ANXA11ARHGDIACD44GRB2ITGA2ITGB4METMIFMMP2RPLP2S100A10S100A11S100A6SRCSTUB1TNC
Genes (19): TNC, ITGB4, SRC, MMP2, ANXA11, ARHGDIA, GRB2, MIF, RPLP2, S100A11, ANXA1, S100A6, ADAMTS1, ITGA2, CD44, MET, S100A10, ADAM10, STUB1

Column: srep32643.nxml--Unnamed_0
Genes (24): ANXA11, ARMC9, CD70, ANXA3, TGFBI, MIF, ANXA2, ANXA4, CPSF3, ANXA6, MAGED2, MSLN, FAT1, PXDN, MUC13, CPSF1, CDK1, ANXA5, ANXA1, MUC5B, FGFBP1, MUC5AC, MMP2, GPC1

Column: srep32643-s2.xls-Supp_Dataset-Unnamed_2
Caption: Supplementary Dataset
Genes (1695): BZW1, BZW2, ARMC9, DNAJA2, ALDH3A1, DIAPH1, SERPINH1, CD47, UBE3C, EIF4A3, DNM1L, RPTOR, PRKAR1A, ACACA, OAS1, PFDN2, DKC1, H1-2, VWA1, TUBA4A, HMGCL, GAPVD1, AASDHPPT, PRDX4, ELP3, ATG7, CWC22, PFN2, AFG2B, EIF3F, FLNB, H2BC5, HSPA5, SMG9, PLSCR1, CYRIB, DYNLL2, RPS9, PDE12, ADD1, UBXN1, RPL32, RPL35, DOCK5, NOP56, ABCC3, PGAM1, TNFAIP2, NSFL1C, SULF1, GSTP1, PPA2, MON2, BYSL, FASN, LMAN1, WASHC4, ACP1, VPS26A, MX2, RPRD1B, NPEPPS, EXT2, RDH10, HECTD1, MUC13, APOE, NAA50, NOL9, TKFC, TXNRD1, STT3B, USP4, RAB5A, SLC12A2, GNB4, INF2, GSTK1, RNPS1, UGDH, HUWE1, DRG2, TSR1, DRG1, SRGAP1, FABP5, NADK2, RNASE4, PTPN23, AMIGO2, ESYT2, STRN, IFI35, PAFAH1B1, SNX18, YWHAE, RPL3, MTHFD1, MAT2A, DCTN1, LYN, PLCB3, RPL19, HP, ATP1B3, DARS1, RBM39, DLG1, ESD, FDPS, FOXK1, ERP44, NACA, RAB7A, CD58, ABCF3, RIPOR1, TOP2B, GTPBP1, MATR3, ADGRG6, FKBP4, SERPINE2, TMEM43, BAG6, DCXR, SRGAP2, RPL28, AP3D1, EIF2B4, HPCAL1, PLOD2, EIF2S3, PLPP3, PMVK, MARCKS, BIRC6, IFIT3, GFPT2, MYO18A, RAC2, IPO5, CTNNBL1, RRAS, WDR77, KIF5B, DCD, UGP2, PROCR, RAD50, PPP4R3A, RACK1, BAX, TRA2A, EHD1, SMC4, PDLIM7, MROH1, PSAT1, PGM2, TSPAN4, MET, CLIC4, GSK3A, DDX60, TJP1, VPS45, MCCC2, ARAP1, DYNC1H1, VTN, NUB1, IDH2, RNH1, TNS3, PGD, UBE2L6, PPIA, GEMIN4, PTPRJ, PI4K2A, RBBP7, TMCO1, MYO1D, COCH, MSH3, PARVA, TSN, NHERF2, RTCB, IPO9, STK25, ACAP2, TEX10, TMED7, PTPRG, LARP4B, NIBAN2, ATP1B1, ERBIN, PLEKHO2, PHB2, COTL1, SKIC2, AKR1A1, SCAMP3, LDHB, HERC5, KARS1, EIF2A, IMPA1, ARHGDIA, ITGA6, PPFIBP1, RPL11, NXF1, ACAD9, NAE1, PRPF6, ALDOA, TSLIG3B, RSL1D1, LRRC47, MME, TK1, RAB3GAP2, RPL18, ALDH1A3, SF3B3, HSP90AB1, EXOC6B, CORO1C, MAP2K2, CBX3, XPNPEP1, RTN4, OGT, AKR1C3, VPS35, PDLIM1, FLNC, MAP1B, KIF14, EVI2B, NNMT, TCIRG1, NUTF2, BABAM2, QDPR, PDCD10, PRSS23, ARF6, PFKM, AKR7A2, RPL17, AIFM1, PPT1, IDH3B, PYCR2, MUC5AC, CTSF, NUP85, EEF1A1, SF3A1, TRIO, ALDH16A1, DHX30, CAV1, DNAJB11, HNRNPDL, CAPNS1, PSAP, TPI1, EIF2S1, TGFB1, SERPINA1, CNOT1, ARRDC1, CTPS2, MICAL1, LAMB1, EIF3L, EIF5, ANXA2, FRYL, RAB3B, CFL2, UQCRC2, SRP72, ARFGEF1, RANGAP1, RPS18, PAPPA, PHKB, ABI2, NUCLEOLIN, SUSD2, RPL10, NEDD4L, PLIN3, PRPSAP1, COL3A1, TOR1B, MAN2A1, SSBP1, ELMO2, TINAGL1, DNMT1, EXOC1, PKP2, COL27A1, DHRS2, MARK2, CSNK1G3, GNPDA1, TTI1, OAS2, ANKRD17, PPP6R3, FAM120A, CTSC, PACSIN2, PLCD3, CD59, RPL36, HADHA, RAB13, TSPAN15, DPP3, DSG2, MAN2C1, ITGB5, DDX47, NF1, PSMD4, ARHGEF7, NMI, PLAU, BCAT1, BST1, POLR1C, ATM, VPS37B, STK10, AEBP1, MAGED2, CDC37, VPS51, SERPINB9, ADK, AARS1, GSDMD, VPS4A, TRMT6, RRAGA, PHLDA2, UCHL1, ILKAP, PPP2R5E, GOLGA7, SAMHD1, IFI16, DIS3, MYH10, ARPC1B, GNE, RAB11FIP1, ARL3, VIM, SLC1A5, ITGA2, CLIP1, TIAL1, ARFGEF2, PLS3, SPR, PSMC2, ANO6, SHMT1, CFB, U2AF2, TSLIG3A, RPS16, HEATR1, PKP3, COPB1, NCAPG, MUC5B, EIF3A, USP14, S100A11, CDK5, KCMF1, A2M, RAB31, PGRMC2, NANS, PSMD6, KPNA1, ADSS2, RAB11FIP5, HSPA9, RAE1, PSMD12, EXOC7, ALDH7A1, INTS5, ATP6V1A, H3-4, HTT, SMU1, BLVRB, GDI1, RPL7, HDHD5, CKAP5, PABPN1, PKM, ELAVL1, SERPINB6, HSPA2, MST1R, ILF2, EEA1, PSMA5, CUL4B, DYSF, WDR36, NT5C3A, CBR1, PTP4A1, CHD3, STT3A, UBE2M, PGK1, UBE2O, TUBB6, DARS2, DDX3X, MOCOS, IQGAP1, RPS5, PAPSS2, PI4KA, TWF1, PPME1, PSMC6, PFN1, PLCB4, POLD1, SSB, MTMR1, YTHDC2, SAMD9, DHX15, MELTF, RPS8, ADNP, YWHAH, PRKCSH, CPSF3, SCARB2, STOM, MYH9, UPP1, ANKFY1, RPL15, KPNA2, CHORDC1, B2M, RIMOC1, PTPN1, SRSF9, AIDA, TCP1, EPHX1, FMNL1, ITGB1, AP2M1, HBA1, ANXA5, NEDD4, CAPZA2, EIF3K, USP9X, PSME2, PTX3, STX3, ICAM1, FERMT2, EPB41L5, LAMA5, OAF, MAP2, AIFM2, GPX4, HSP90AA1, VAT1, PTK2, NPC1, DEK, RANBP1, CTNND1, EIF3E, ANP32E, UCHL3, NTMT1, ROCK2, CALR, MEMO1, DDX39B, TRIM25, PPAN, RPL21, COL5A1, SQSTM1, ARHGAP35, C5, UGGT1, PPIB, DHX36, CAD, FGFBP1, ELP1, PSMD2, NAMPT, PRPF8, GNA11, CAB39, ATP6V1E1, PSMA1, MACF1, PROS1, NOP58, ECH1, PPP2R1A, H1-4, SNX12, ACTB, FHOD1, FRAS1, FGG, FMNL3, PSG4, DYNC1LI1, SNRPB2, VPS50, EEF1D, GAL3ST1, SAE1, PPP2R5C, PEA15, CD109, CHMP6, FBL, DCTN4, EXOSC9, PARP4, EIF3B, CDK11B, PGLS, QSOX2, LAMA4, UBA7, OXSR1, RAB3GAP1, LDHA, LMNA, CC2D1A, RPL4, XPO1, DNM2, FARP1, TRIM56, BUB3, ABRAXAS2, RPA1, SNRPE, OLA1, RHOG, LGALS1, SMARCA2, ACOT1, GMPPA, ACAA1, KTN1, HNRNPF, API5, P4HA1, TALDO1, RAC1, ABI1, DTX3L, PLXNB2, WDR82, ACSS2, RAB1B, PDXK, PEDS1, AP2S1, AFDN, CLDND1, EFNB1, AKR1C2, RPS13, SNRNP200, RARS2, MAP4, SYNE2, STUB1, PABPC1, PSMD8, SNRPD3, TNFRSF10A, COL6A1, HADHB, ATP5F1B, RPL7A, RPL35A, SERPINE1, SLC39A14, TNIK, TBC1D15, ERP29, AP1G1, JAK1, COL4A2, ADSL, ATP2B4, DDT, SNTB2, PLXND1, IGFBP2, KYNU, LAMP2, CHST14, SPATS2L, NCEH1, DDOST, HSPG2, ARPC1A, CLUH, NEK9, MAGOHB, ATP2B1, SFN, CAPN1, PEPD, HNRNPA1, AKR1B10, APEH, FAT1, IGF2BP1, LGALS3, STXBP3, SMS, TUBB4A, EHD2, ACADVL, EIF2B3, CUL3, CPNE8, FLOT1, COL6A2, CLPP, PABPC4, OSBPL3, CD81, CTBP2, PDS5B, PSMA2, DDX20, PNP, BCCIP, NUP160, IKBKG, RIC8A, PSMB3, PMPCA, ANXA1, PSMC4, LARP1, TOP1, ARPC4, HDAC2, GLRX3, RFC2, ARFIP1, JUP, RPL12, GLUD1, RBM25, FARSA, PTGR1, MYBBP1A, OSMR, CNP, IPO7, KIRREL1, CHMP4B, IGFBP6, FBN2, DIP2B, CST3, PTBP1, ECI2, SRSF1, CCT2, NOMO3, EPS15, ISYNA1, CTSD, P4HB, TTC4, UBR4, UBA6, MEAK7, DOCK7, SUPT16H, PSMA4, ENO1, DNAJA3, RPS12, USP7, YWHAZ, PRKDC, TTC7A, UBLCP1, ENPP1, NIFK, POLR1A, STK3, ATXN10, DDX21, KPNB1, IDI1, MCM6, CNNM4, NIT2, S100A6, AK4, COPS4, CNN2, RRBP1, EPS8L2, SCRN1, SLC44A2, VPS16, PDXDC1, SNRPB, PAICS, ACTN1, U2AF1, PRPF40A, LAMB2, CLIC1, VILL, NOP2, TNFRSF10B, TGM2, MVP, EIF5A, CDH1, NAPA, PES1, GSPT1, IGFBP7, LAMC2, FUBP3, RPL26, SSR4, DHX9, SRM, RPS15A, FAM91A1, CLTC, IFIT1, UMPS, PRDX1, ABCF2, NAPRT, VCL, FBLN1, DLAT, SPARC, PIP4K2B, SIL1, EPHA2, ARL8B, MPST, HNRNPAB, PHGDH, EIF4G1, RAB35, POP1, DNAJC10, SMAD3, DNAJB1, SRC, TPBG, KLC1, NRP2, LTBP1, RTRAF, ATP6V0A1, ATP2C1, MYO10, GSR, ECPAS, IGSF8, TELO2, HSPA8, YWHAQ, ABCC1, ACTBL2, FEN1, RHOC, RUVBL2, ACAT1, ZFR, ATP6V1B2, FCGBP, MCTS1, ITPA, YBX1, AHCYL1, RAB5B, CLIC3, GNA13, CXADR, VTA1, PIP4K2C, MACROH2A1, L3HYPDH, TENM2, SSRP1, CA9, PSMC3, ADAM17, USP39, MIF, ALDH1A2, SAA1, H2BC3, RIOK2, DNAJC13, EIF4A2, GBP1, NCAPD2, FTH1, EXOSC2, RAB21, TPM4, KPNA3, TPP1, SWAP70, CMPK2, G3BP2, H2AZ2, CACYBP, ILK, CLDN2, CPSF1, SRPK1, CASP8, MMP2, MX1, CD82, HNRNPD, CMPK1, PSMC1, SLC25A6, PRDX3, THBS2, RAB10, STX4, MCM5, SLC30A1, DDX18, CRKL, PPAT, AP3M1, MMS19, SRPX, MED23, MYO5A, PSME3, EEF1E1, CDK6, PLAA, TM9SF2, CPNE1, HPX, PSMB2, CCDC80, MSN, NTPCR, XRN1, PRPS2, XRCC5, EIF3C, GGT1, TXNDC17, GDF15, THADA, TYMP, LACTB, PSMB9, PCBP2, HPGD, NCDN, ABCF1, TNFRSF11B, H1-1, CNTN1, AHCY, HPRT1, NME1-NME2, RAB34, CORO1B, KIAA2013, SCRIB, ETF1, RPL9, VDAC3, YWHAB, CPSF6, PRMT1, RPSA, MITD1, GALK1, NT5E, NT5C2, NARS1, VDAC2, SRRM1, COPG1, SMPD1, ATP1A1, GLMN, TOR2A, TRADD, MAP2K1, RPS14, RDH14, RPS20, GNAS, NUDT5, PTPN12, ABR, CORO7, PPA1, LAS1L, AIMP1, GMPPB, MYO9B, AKR1B1, CASK, LOXL4, RBM14, RPL5, LAMC1, TTN, STRAP, RECQL, SPTBN5, MAMDC2, SCPEP1, TBCE, PIR, ARHGEF2, SSH3, HELZ, STX7, RDX, COL7A1, NCBP1, APEX1, ARCN1, ALDH1B1, MGST3, VCP, H1-5, OAT, COPA, GNAI1, MEST, HRAS, ALDH2, SERPINB5, PANX1, NIF3L1, GNAI2, EML4, RPS6, TLN1, HNRNPA2B1, HBB, DDX17, NHLRC2, KDM1A, ATIC, APMAP, SLC25A13, GNPNAT1, HCFC1, RPL22, SRSF11, MYG1, TMEM132A, UPF1, CUL5, ACTR1A, PCSK9, NID1, ITGAV, NUDC, PSMB4, FXR2, SLC44A1, FMNL2, EFHD2, GLB1, CMTM6, AAR2, BRIX1, IDE, SERBP1, ROR1, DYNC1LI2, MYO1B, LAP3, ITGA3, EIF3H, RHOF, CHP1, LRBA, H4C1, ALDH1A1, GRB2, RRAGC, NXN, NCSTN, PSMD1, ABHD12, ARL2, SAFB, GLIPR2, EEF1G, STAT2, RAP1B, PWP2, RNF215, TIMP3, RPL24, COLGALT1, CALB2, EDC4, RAB11B, COMMD3, PRPF19, PNPT1, ACTL6A, RPS25, CS, MATN2, IFIT5, TPM1, RPS7, IL1RAP, SLC29A1, LRRC59, QSOX1, PPP1CA, KIDINS220, PLXNA1, SRP54, PRKAA1, USP24, TGFBI, ARHGAP1, EPRS1, PRKCA, SF1, PSMA7, LRRC57, RELA, FXR1, SPTAN1, CEMIP2, MDH1, BPNT2, HSD17B10, ABHD14B, LRRC40, CDCP1, ITGA4, NAGK, WARS1, RIGI, EIF3I, NMT1, DDX39A, IL7R, ITLN1, CYFIP1, OSBP, SNX5, SCARB1, RALB, TRAPPC3, HNRNPA3, ZC3HAV1, RHBDF2, AHNAK, HP1BP3, PIK3R4, MTA2, HLA-B, EXT1, MSH6, ACTN4, TMEM33, MYO1E, ECHDC1, COL18A1, ISG20, P3H1, SOD1, SYPL1, ANXA3, TRIM32, ARMC8, UBE2N, JMJD6, TPT1, UAP1L1, DPM1, AHNAK2, DSTN, CNOT12, AGRN, CSTB, DBNL, LMNB1, SH3GLB1, PUF60, ACTR3, DDX1, CSNK2B, UNC45A, FLNA, FERMT1, RAB27A, TRMT61A, SPTBN1, ASNS, ADAMTS1, APLP2, GET3, TAGLN2, GALE, AK3, VASP, ATG3, MTHFD1L, MOV10, EXOC4, CARS1, PDIA4, RPS3A, LASP1, RAB23, ANXA6, CAVIN1, ISG15, PARP14, POLR2A, RCC2, PSMB5, RPLP2, SAMD9L, PGRMC1, CTSH, SRP68, ARF1, XPO4, MRPL39, MPZL1, TCOF1, ZMYND8, BASP1, PITPNB, FLOT2, ITGB2, MAP4K4, ATXN2L, TSPAN9, EFR3A, IFIT2, UTRN, PTPN11, PDCD6, RAB6A, PCK2, BCAP31, UFL1, HSPD1, CEP55, ANPEP, USO1, RAB18, NUP205, AK1, KIF11, LTA4H, RAB8B, CSPG4, ALDH4A1, SNAP23, FDXR, PSME1, PLCE1, GSDME, NF2, AFG2A, FLII, ALDH3B1, HSPA1A, HSPA4L, SPAG9, SUCLG2, MICAL3, FN1, CAPZB, CD70, ARL1, PCBP1, CARMIL1, ABCB1, TBC1D2, AP2A2, RARS1, GAS6, GAA, PPL, PFAS, ARHGEF1, H1-3, CD44, EIF3D, RNPEP, GPX1, RAN, CUL2, CEMIP, GFPT1, CCNYL1, CD151, RPS2, OPTN, NAP1L1, PCNA, SULT1A1, ADD3, ARPC2, PTGFRN, VASN, EHD3, CDC42BPB, UAP1, PDLIM4, MDH2, AK2, ITGB4, MRE11, GOLT1B, CANX, TIMP2, PFKP, RPL38, MT-CO2, METTL1, NFKB1, MTOR, U2SURP, VAC14, BTAF1, SUGT1, AP1S1, DERA, RHEB, CD63, PRKAG1, PSMC5, GPC1, PARK7, PRDX5, GOT1, TUBB2A, RAB8A, AP2A1, ATP5F1A, TYK2, PUM3, COPE, PSMD14, XRCC6, DAD1, NCKAP1, TAOK1, RALA, MSLN, RPL13, HEATR3, NQO1, TMEM132B, EEF1B2, SLC16A3, RAB27B, CYBRD1, CSDE1, RPS6KA1, IPO11, USP5, ACSL4, APP, APOBEC3D, DPP4, LPIN3, CAPRIN1, HSPH1, TNPO1, PYCARD, OCLN, PSMB8, SRSF2, RPL14, FBXO22, GFUS, IL18, VCAN, MAPK3, SRSF7, ATP8B1, TXN, SOD2, ERO1A, ME2, PLEC, CLSTN1, RAB1A, MOGS, PSMA3, MOB1A, PEF1, ARPC5, PFKL, PDCD6IP, HSDL2, STK26, RNF213, CD9, GSS, MTCH2, COG3, MYO6, GNL3, MRTO4, RANBP2, TJP2, NID2, AHSA1, SLC25A5, ACLY, LSM4, LCP1, PYGL, HSP90B1, RCL1, PTPRF, ERLIN2, EPB41L2, SMC1A, PSMA6, PPP1CC, LY75, TSG101, NOTCH2, SLC7A5, PRKCD, ASCC3, DECR1, STEAP3, AP1M1, STAT3, RO60, PITRM1, ABCE1, COPB2, HSPB1, EIF3M, RBMX, DGKA, NELFB, TOP2A, RPS24, COASY, IVD, ETFA, ALCAM, SMCHD1, DNM1, STAT1, DPYSL3, SFPQ, GCN1, AP1B1, ADAMTS12, CPE, SORD, ANKRD28, EZR, MRPS27, TSNAX, HEBP1, CFL1, KHSRP, RPS3, IGF2BP2, CDC23, FTL, RAB2A, NDUFS1, RPL23A, ECE1, LMNB2, ZDHHC5, RPL30, PXDN, TBCD, MAPK1, SEC31A, PHLDB2, PLAT, PPP1CB, HNRNPL, GBF1, MYOF, RCC1, TTLL12, CSK, EPS8, DHX29, EIF3G, DNAJC5, ALDH18A1, ACTR2, QNG1, RFC4, TUBB, METTL13, PKN2, ITCH, BAG3, ASPH, USP10, MYO1C, RPP30, HNRNPH1, CSNK2A2, VDAC1, YWHAG, TOE1, PPP2R2A, ECHS1, MYL6, IMPDH2, NUDCD1, PDHB, DUSP3, OASL, SLC38A1, SYNGR2, CDH2, FAM120C, TES, NIBAN1, VAMP3, H1-10, HSPE1, GNB2, AXL, APRT, KIF13B, HINT2, IL6, GNG12, RPL6, CPS1, PRKACB, CRYZ, OPA1, FUT8, RPS10, RASA1, SNX27, BLVRA, STMN1, GTF3C4, CLU, TUFM, EIF6, TFB2M, ATP2A2, PML, USP11, SLC26A2, IQGAP3, DNAJA1, TRMT112, YARS1, NPM1, MSH2, ADAM10, LONP1, BAIAP2, SLC3A2, PLOD1, SKIC8, DNAAF5, PHB1, CYB5R3, CSE1L, MRI1, AKR1C1, SEC23A, CD55, DDX27, RUVBL1, RPL10A, HYCC1, PCOLCE, EIF2S2, PDGFD, SF3B1, ANXA4, DDX5, ASAP1, EWSR1, ASAP2, HEXB, CCDC68, DOCK10, SLC12A7, RAP2C, C3, PSMB6, LOXL2, USP47, LSR, ACOT7, CDK1, PTPRA, KIF23, CTNNA1, GNAQ, AP3S1, PSMD11, EIF2AK2, EEF2, SRPX2, GART, MAP2K3, NAT10, TXNIP, UBA1, NCLN, IGF2BP3, COL1A2, SERPINB8, PAFAH1B3, COPS7A, RPL8, PARP10, GNAI3, TIMM50, RAB5C, MARK3, DLST, DBN1, HLA-A, SKIC3, HELZ2, PLD3, TNC, DPP9, SMARCC2, HDLBP, DSP, SH2D4A, ACSL3, EPHB4, LRPPRC, RAB14, TF, SRP14, EDIL3, HSPA4, PLXNA2, NDUFS3, GAPDH, MOCS3, IPO8, CAP1, COL12A1, TUBB3, PRDX6, PRPF4, EHD4, F3, VPS29, HNRNPM, CTNNB1, SH3KBP1, EXOSC10, DYNLRB1, HNRNPA0, LIMA1, CUL1, SNRPD1, GRK5, PDPR, ETHE1, PGM3, RRAS2, USP15, OGA, CBL, TOM1L1, SMC3, CARM1, S100A10, SRPRA, FH, RPS26, SLC43A3, AACS, YKT6, ARF4, SH3GL1, THUMPD3, RPS11, ALDH9A1, EMC1, CKAP4, ARPC3, RPS23, PIP, NRAS, GET4, NFKB2, B3GAT3, PSME4, LDLR, TOMM34, EPHB2, EIF2B1, ATP6V0C, GCLM, LAMTOR1, ACO1, CPNE3, GRHPR, PPP1R7, COL1A1, HMGCS1, PHACTR4, ESYT1, PSIP1, SMPDL3B, GLO1, RPL29, LLGL1, PLCG2, SEC22B, PTK7, ANXA11, TRIP13, SLK, RSU1, CFI, KNTC1, TUBG1, LAMA1
